Gene lists read by software from the paper's tables and supplementary files (Rummagene). Names were converted to human gene symbols, whatever the organism studied; row order is not kept.

Genes (21): NT5E ITGB1 CD44 CD38 CXCR4 CD59 PTPRC MCAM MME NGFR THY1 ITGAV CD9 ABCG2 KIT ITGA4 PROM1 ITGA2 CD34 KDR CDH5
Column: cells-10-00044.nxml--Unnamed_0
Caption: terms of surface phenotype by analyzing a panel of twenty-six markers. As shown in **Table 2**  Cell surface markers of MD-ASC and ASCCD90CD44CD29CD73CD49BCD51CD59CD146CD49DCD10CD9CD49ACD49FCD66ECD45CXCR4CD38CD144CD271CD133HLA-ABCCD117CD34ABCG2KDRHLA-DR

Paper: PMC7824042
